Paper: PMC4801852
Source: Rummagene, which extracts columns of genes from supplementary tables. Genes are given as human symbols even where the study used another organism, and not in the table's order.

Column: fgene-07-00037.nxml--Gene
Caption: a p < 10−4 with same direction of the effect for MTT IC50 and caspase**3**  Gene regions with SNPs associated with multiple drugs for any phenotype (p < 0.0001)BREEML6LINC01122CTNNA2LRP1BEYSNKAIN2C7orf65ANTXRLCOL13A1TMEM132DMTCL1
Genes (10): ANTXRL, BABAM2, COL13A1, CTNNA2, EML6, EYS, LRP1B, MTCL1, NKAIN2, TMEM132D
